Paper: PMC5865405
Source: Rummagene, which extracts columns of genes from supplementary tables. Genes are given as human symbols even where the study used another organism, and not in the table's order.

Column: medscimonit-24-1533.nxml--Gene_name
Caption: 3. The top 10 pairs of the PPI network are listed in Table 3. **Table 4**  The top 20 nodes in the PPI net workOR1J2OR2C1OR2G3OR2L13OR4M1OR4X1OR51G1OR51G2OR52B2OR52K2OR5B21OR6A2JUNPRKCGAKT3VTNEIF1AYHRGMSX1PTCH1
Genes (20): ARPIN CCL24 ELF5 ELSPBP1 ENPP4 EPPIN FGB IFNK IL18R1 NR1I2 OR4X1 OR5B21 PCDHA5 PIF1 R3HDML RASSF3 SERPINB10 SYNGAP1 TGM5 ZDHHC15

Column: medscimonit-24-1533.nxml--Gene
Genes (20): AKT3 EIF1AY HRG JUN MSX1 OR1J2 OR2C1 OR2G3 OR2L13 OR4M1 OR4X1 OR51G1 OR51G2 OR52B2 OR52K2 OR5B21 OR6A2 PRKCG PTCH1 VTN

Column: medscimonit-24-1533.nxml--Gene1
Genes (7): IL10 JUN OR52B2 OR6A2 RPL3L SPTA1 STS

Column: medscimonit-24-1533.nxml--Gene2
Genes (10): ANK1 FOSL2 IL18R1 IL23A JUN OR2C1 OR2L13 OR6A2 RPS4Y1 SULT2B1
